Paper: PMC11252760
Gene lists read by software from the paper's tables and supplementary files (Rummagene). Names were converted to human gene symbols, whatever the organism studied; row order is not kept.

Column: main.nxml-Table_3-Protein_name
Genes (5): CDK1, CDK2, EYA2, PRRT2, SIX1
